Gene lists read by software from the paper's tables and supplementary files (Rummagene). Names were converted to human gene symbols, whatever the organism studied; row order is not kept.

Genes (10): G6PC1 GCK STBD1 PKLR ALDOB PYGL GAA SLC37A4 AGL GYS2
Column: mmc1.docx-4-Protein
Caption: Multimedia component 1

Paper: PMC10716006
